Paper: PMC11936482
Source: Rummagene, which extracts columns of genes from supplementary tables. Genes are given as human symbols even where the study used another organism, and not in the table's order.

Column: IJMM-55-5-05516-Supplementary_Data2.pdf-0-Unnamed_0
Genes (8): TNFSF11, RUNX2, EGF, PPARG, HDAC1, VEGFA, EGFR, TNFRSF11B

Column: IJMM-55-5-05516-Supplementary_Data2.pdf-1-Gene
Genes (20): PPARA, HSP90AB1, CTNNB1, MMP9, HDAC1, EP300, INS, PPARG, BCL2, HIF1A, NFKB1, EGFR, APP, CASP3, HSP90AA1, ALB, ESR1, ACTB, IL6, AKT1

Column: IJMM-55-5-05516-Supplementary_Data2.pdf-2-PRKACA
Genes (10): TNF, IL1B, TLR4, MYC, FOS, PTGS2, CXCL8, CCL2, SRC, STAT1
